Paper: PMC10781507
Gene lists read by software from the paper's tables and supplementary files (Rummagene). Names were converted to human gene symbols, whatever the organism studied; row order is not kept.

Column: aging-15-205231-s003.xlsx-Supplementary_Table_1-Supplementary_Table_1_A_total_of_67_necroptosis-related_genes_in_the_study; aging-15-205231-s003.xlsx-Supplementary_Table_2-Supplementary_Table_2_The_copy_number_variation_CNV_of_67_necroptosis-related_genes_explored_in_AML
Caption: method from the sva package. Detailed information on these AML patients is shown in **Supplementary Table 1**
Genes (67): ALK, APP, ATRX, AXL, BACH2, BCL2, BCL2L11, BNIP3, BRAF, CASP8, CD40, CDKN2A, CFLAR, CYLD, DIABLO, DNMT1, EGFR, FADD, FAS, FASLG, FLT3, GATA3, HAT1, HDAC9, HSP90AA1, HSPA4, ID1, IDH1, IDH2, IPMK, ITPK1, KLF9, LEF1, MAP3K7, MAPK8, MLKL, MPG, MYC, MYCN, OTULIN, PANX1, PLK1, RIGI, RIPK1, RIPK3, RNF31, SIRT1, SIRT2, SIRT3, SLC39A7, SPATA2, SQSTM1, STAT3, STUB1, TARDBP, TERT, TLR3, TNF, TNFRSF1A, TNFRSF1B, TNFRSF21, TNFSF10, TRAF2, TRIM11, TSC1, USP22, ZBP1

Column: aging-15-205231-s003.xlsx-Supplementary_Table_11-Supplementary_Table_11_316_genes_with_p-value_0_05_by_univariate_Cox_regression_analysis_of_829_overlap_genes
Caption: method from the sva package. Detailed information on these AML patients is shown in **Supplementary Table 1**
Genes (233): A1BG, ABCD1, ACER3, ACOT9, ACSM3, AEBP1, AK9, ALS2, ARAP1, ARF6, ARHGAP30, ARPC1B, ASB2, ATG3, ATP6V1E1, B4GALT1, BBS1, BCAT1, BCKDHB, BIN2, C16orf96, C1QTNF3, C1orf54, CALM1, CAP1, CAPZA1, CARD16, CARF, CASP1, CASTOR2, CBR1, CCDC88B, CCND3, CCR1, CD163, CD180, CD1D, CD300C, CD300LB, CD300LF, CD37, CD4, CDC42EP3, CDH23, CDK6, CDKN2D, CEBPB, CEP290, CFAP418, CHMP4B, CLTB, CPQ, CRIP1, CX3CR1, CYTL1, DCUN1D4, DEGS1, DENND11, DET1, DHRS9, DNMT3A, DOK2, EFHD2, EIF4E2, EPB41L2, ETV6, F2R, FGD2, FGR, GALNT1, GLTP, GMCL1, GPR132, GPSM3, GYG1, HCK, HCLS1, HIP1, HIP1R, HK3, HOXA7, HOXB6, HTR7, IFNGR1, IGF2R, IL1RN, INO80C, INPP1, IRAK1BP1, ITGA7, ITGAM, ITGAX, ITGB2, ITPK1, ITPR2, JPH4, KCNC3, KCNE1, KCNIP4, KCNQ1, KDM5B, KLF13, KLHL2, LAPTM5, LCP1, LGALS1, LILRA1, LILRB2, LILRB4, LMNA, LPCAT1, LPCAT3, LRP10, LRRC25, LST1, MAP3K6, MARCHF6, MAX, MED21, MFSD2A, MICAL1, MOB3A, MPEG1, MS4A6A, MVP, MYO1E, MYO7A, MYOF, NADK2, NCF2, NRG4, OGFR, ORMDL2, PACRGL, PARL, PCBD1, PKM, PLAGL1, PLBD2, PLEKHO2, POLR3G, PPM1M, PPP1R16B, PRELID1, PRICKLE1, PRKAR2B, PSMB10, PTPRO, RAB5C, RBM28, RCOR3, RHBDF2, RIPOR2, RNPEPL1, RPGRIP1L, S100A4, S100A5, S100A6, SAMHD1, SDHB, SEC23B, SERF1B, SERINC2, SFXN3, SGMS2, SH3BGRL3, SH3YL1, SHF, SHKBP1, SIRT2, SLC16A3, SLC43A2, SLC66A1, SLC8A1, SMAP2, SMARCAD1, SMARCC1, SORT1, SPRYD3, SSBP2, STXBP5, SYK, TARS3, TASP1, TBC1D32, TCIRG1, TFE3, TFEB, TIA1, TIGAR, TMPRSS6, TMT1B, TMTC4, TNFAIP2, TPM3, TRAF3IP2, UCP2, UNC119, UNC93B1, VAMP3, VDR, VSIR, WAS, WDPCP, WDR48, YPEL1, ZBTB12, ZC3HAV1L, ZMAT1, ZNF107, ZNF117, ZNF138, ZNF248, ZNF253, ZNF254, ZNF382, ZNF385A, ZNF429, ZNF43, ZNF431, ZNF439, ZNF443, ZNF445, ZNF461, ZNF493, ZNF529, ZNF554, ZNF566, ZNF627, ZNF660, ZNF738, ZNF875, ZRANB3
